Paper: PMC6642175 (part 3 of 4)
Source: Rummagene, which extracts columns of genes from supplementary tables. Genes are given as human symbols even where the study used another organism, and not in the table's order.

Column: 41467_2019_11180_MOESM5_ESM.xlsx-B_IntAct-SI-Gene_symbol_1
Caption: proteins with their binding interfaces resolved at the residue level (Supplementary Data 1a and **2a**)  Supplementary Data 2
Genes (1667): ABCA1, ABCD1, ABCG5, ABI1, ABI2, ABL1, ABL2, ACTB, ACTG1, ACTL6A, ACTN1, ACTN2, ACTN4, ACTR2, ACVR1B, ADAP1, ADORA2A, ADRM1, AFF1, AFF4, AGER, AGO2, AGO4, AHSP, AIMP1, AK6, AKR7A2, AKT1, ALDH2, ALOX12B, AMFR, ANAPC1, ANAPC10, ANAPC15, ANAPC16, ANAPC2, ANAPC5, ANG, ANK2, ANKS6, AP1B1, AP2B1, AP2M1, AP3M1, AP4E1, AP4M1, APAF1, APBB2, APC, APH1A, APLP2, APP, APPL1, ARAF, ARF1, ARF6, ARFGEF2, ARFIP2, ARHGAP15, ARHGAP45, ARHGDIA, ARHGEF11, ARHGEF12, ARHGEF19, ARHGEF2, ARIH1, ARIH2, ARL2, ARL2BP, ARL3, ARL6, ARNT, ARPC1A, ARPC1B, ARPC5L, ARRB1, ARRB2, ARTN, ASB15, ASF1A, ASF1B, ASH2L, ASPA, ASPSCR1, ATF1, ATF2, ATF4, ATF5, ATF7, ATG12, ATG13, ATG3, ATG4A, ATG4B, ATG5, ATG7, ATL3, ATOX1, ATP5PB, ATP6V1E2, ATXN1, AURKA, AURKB, AURKC, AXIN1, AZIN1, AZIN2, B2M, BACH2, BAD, BAG1, BAG2, BAG3, BAG4, BAG5, BAG6, BAIAP2, BAK1, BANF1, BARD1, BAX, BCKDHB, BCL2, BCL2A1, BCL2L1, BCL2L10, BCL2L11, BCL2L2, BCL6, BCL9, BCOR, BECN1, BID, BIN2, BIRC2, BIRC3, BIRC5, BIRC7, BMI1, BMP1, BMP2, BMPR1A, BMPR1B, BNIP3, BOLA3, BOP1, BRAF, BRCA2, BRCC3, BRK1, BROX, BTBD1, BTBD2, BTG1, BTG2, BTRC, BUB1, BUB1B, C1QA, C1QTNF9, C1R, C3, CAB39, CABP1, CACNA1C, CACNA1I, CALCOCO1, CALCOCO2, CALCRL, CALM3, CALML3, CAMK2A, CAMK2B, CAND1, CANX, CAPN1, CAPNS1, CASC3, CASP1, CASP10, CASP3, CASP7, CASP8, CASP9, CATSPER1, CAVIN1, CAVIN3, CBFB, CBL, CBX1, CBX4, CBX5, CBX7, CCL5, CCNA2, CCNB1, CCND1, CCND2, CCNE1, CCNK, CCNT1, CCR5, CCT4, CD180, CD200R1, CD48, CD80, CD86, CDC16, CDC20, CDC23, CDC27, CDC37, CDC37L1, CDC42, CDC5L, CDC7, CDCA8, CDH1, CDH2, CDH5, CDK1, CDK11A, CDK14, CDK19, CDK2, CDK3, CDK4, CDK5, CDK6, CDK7, CDK8, CDK9, CDKN1A, CDKN1B, CDKN2C, CDKN2D, CDKN3, CDT1, CEACAM1, CEBPB, CEBPD, CEBPG, CENPA, CENPS, CEP170, CFB, CFL1, CFL2, CGA, CHAF1B, CHD7, CHD8, CHMP2B, CHMP3, CHMP4B, CHN2, CHRAC1, CHRNB2, CHUK, CIRBP, CLEC12A, CLIP1, CLK2, CLK3, CLNS1A, CLOCK, CNOT1, CNOT2, CNOT3, CNOT6, CNOT6L, CNOT7, CNOT8, CNR1, COL4A1, COPB1, COPS2, COPS3, COPS5, COPS6, COPS8, COX4I1, CPLX1, CPSF3, CRBN, CREB1, CREBBP, CRMP1, CRX, CRYAA, CRYAB, CRYBA1, CRYBB1, CRYBB2, CRYGC, CSF1, CSF2, CSF2RB, CSNK1A1, CSNK2A2, CSNK2B, CTBP2, CTNNA1, CTNNB1, CTPS2, CUL1, CUL2, CUL3, CUL4A, CUL4B, CUL5, CXCR5, CYFIP1, CYFIP2, CYSLTR1, CYTH2, DAPK1, DARS1, DAXX, DAZ1, DCAF1, DCC, DCLRE1B, DCP1A, DCP2, DCTN1, DCTN2, DCUN1D1, DCUN1D3, DDB1, DDB2, DDX39B, DDX3X, DDX5, DDX6, DES, DFFB, DHX38, DHX58, DIABLO, DICER1, DIRAS1, DIS3, DIS3L, DIXDC1, DKC1, DKK1, DLD, DNAJA4, DNAJC15, DNAL4, DNM2, DOCK1, DOCK2, DPYSL2, DRD4, DSN1, DSTN, DUSP4, DVL1, DVL3, DYNC1H1, DYNLL1, DYNLL2, DYNLT1, DYRK2, E2F1, E2F4, E2F6, EDC3, EEA1, EED, EEF1B2, EEF1D, EFNA1, EGF, EGFR, EHMT2, EIF1AX, EIF2B4, EIF2S1, EIF2S2, EIF2S3, EIF3A, EIF3B, EIF3C, EIF3E, EIF3F, EIF3G, EIF3H, EIF3K, EIF3L, EIF3M, EIF4A1, EIF4A3, EIF4E, EIF4EBP1, EIF4EBP3, EIF4G1, EIF4G2, ELL2, ELOB, ELOC, EME1, EME2, EP300, EPAS1, EPHA2, EPHA4, EPHA7, EPHB4, EPOR, EPS15, ERBB2, ERBB3, ERBIN, ERCC1, ERCC2, ERCC3, ESR1, ESYT1, ESYT2, ESYT3, ETF1, EXOC2, EXOSC1, EXOSC2, EXOSC3, EXOSC4, EXOSC5, EXOSC7, EYA2, EZH1, EZH2, EZR, F7, FAF1, FAM20C, FANCM, FARSB, FAS, FBL, FBN1, FBP1, FBXL2, FBXO4, FBXW11, FBXW2, FCGR2B, FCGR2C, FGA, FGD2, FGF1, FGF10, FGF2, FGFR1, FGFR2, FGR, FKBP6, FLNA, FLRT3, FLT1, FLT4, FN1, FNTA, FOS, FOSB, FOSL1, FOXA3, FOXC2, FOXK1, FOXM1, FOXO1, FOXP1, FOXP3, FOXP4, FYN, FZD7, FZR1, GABARAP, GABARAPL1, GABARAPL2, GABBR1, GABPA, GAK, GAS6, GCC2, GCKR, GDF5, GDI1, GEM, GEMIN2, GEMIN7, GET3, GFAP, GFI1, GGA2, GGA3, GH1, GIMAP7, GINS1, GINS2, GIPC1, GIPR, GLMN, GLRX3, GNA13, GNAI1, GNB1, GP1BA, GPN3, GPS1, GPSM2, GRB10, GRB14, GRB2, GSK3A, GSK3B, GSTA2, GSTM4, GSTM5, GTF2A1, GTF2A2, GTF2B, GTF2E1, GTF2E2, GTF2F1, GTF2H3, GTF2H5, GUCY1A1, H2AC17, H2AC8, H2AX, H2BC13, H3-3B, H3-4, H3C12, H3C13, H4C16, HACE1, HAND2, HAT1, HBA2, HBB, HBD, HBE1, HBG2, HBM, HBZ, HCK, HDAC1, HDAC3, HDAC4, HDGF, HEXB, HEXIM2, HFE, HGF, HHIP, HIC2, HIF1A, HIRA, HJURP, HJV, HLA-DMA, HLA-DMB, HLA-DQA1, HLA-F, HLA-G, HNF1A, HNRNPA1, HNRNPH1, HOMER1, HOOK3, HOXA1, HOXB2, HOXB5, HOXC5, HOXC8, HOXC9, HPRT1, HRAS, HSF1, HSP90AA1, HSP90AB1, HSPA2, HSPA6, HSPA8, HSPB1, HSPB6, HSPB8, HSPBP1, HSPG2, HTR3A, HUS1, IDE, IDH3A, IFIT1, IFIT2, IFIT3, IFNGR1, IFT27, IFT46, IGF1R, IGF2, IGF2BP1, IGFBP1, IGFBP4, IKBKG, IKZF3, IL10, IL12B, IL13, IL13RA1, IL15, IL18, IL1RAP, IL2, IL20RA, IL22RA1, IL23A, IL2RG, IL33R, IL4, IL5RA, IL6, IL6R, IL7R, ILF2, ILK, IMPA2, INCENP, INSR, INTS3, IPO13, IQGAP1, IRAK1, IRAK2, IRAK4, IRF6, ISG15, ITGA4, ITGA6, ITGAL, ITGAV, ITGAX, ITGB1, ITGB1BP1, ITGB3, ITGB4, JAK1, JAM2, JUN, JUNB, JUND, JUP, KARS1, KATNAL1, KBTBD7, KCNA10, KCNA3, KCND2, KCNH1, KCNIP1, KCNJ16, KCNN2, KCTD10, KCTD13, KCTD15, KDM1A, KDM2B, KDR, KHDRBS3, KIF23, KIF3A, KIR2DS4, KIR3DL1, KIR3DL2, KIR3DS1, KIT, KLC1, KLF10, KLF15, KLHL12, KLHL2, KLHL3, KLHL7, KLRC1, KLRD1, KLRK1, KMT2A, KMT2B, KMT2D, KPNA1, KPNA2, KPNA5, KRT1, KRT13, KRT14, KRT15, KRT16, KRT18, KRT19, KRT2, KRT20, KRT24, KRT25, KRT27, KRT28, KRT3, KRT31, KRT32, KRT33B, KRT34, KRT35, KRT37, KRT38, KRT39, KRT4, KRT40, KRT5, KRT6A, KRT6B, KRT6C, KRT71, KRT72, KRT73, KRT74, KRT75, KRT76, KRT77, KRT78, KRT79, KRT8, KRT80, KRT81, KRT82, KRT83, KRT85, KRT86, KSR1, KSR2, L3MBTL3, LAMTOR1, LAMTOR2, LAMTOR4, LAMTOR5, LATS1, LATS2, LCK, LDB1, LDB2, LDLR, LIF, LIMK1, LIMS1, LMNA, LMNB1, LMNB2, LMO1, LMO2, LMO4, LRCH3, LRPAP1, LRRC4C, LRRC8A, LRRK1, LRRK2, LSAMP, LSM1, LSM2, LSM3, LSM4, LSM5, LSM6, LSM7, LY96, MAD2L1, MAD2L1BP, MAD2L2, MAF, MAGOH, MAML1, MAP1LC3A, MAP1LC3B, MAP1LC3C, MAP2K1, MAP2K2, MAP2K3, MAP2K4, MAP2K5, MAP2K6, MAP2K7, MAP3K1, MAP3K14, MAP3K5, MAP3K6, MAPK1, MAPK11, MAPK14, MAPK3, MAPK6, MAPK9, MAPKAPK5, MAPRE1, MAPRE2, MAPRE3, MARK4, MAT2A, MATK, MAX, MCFD2, MCIDAS, MCL1, MCM2, MCM3, MCM4, MCM5, MCM6, MCM7, MDM2, MDM4, MEF2A, MET, METTL1, METTL3, MICALL2, MIS12, MKI67, MKKS, MKNK2, MLH1, MLKL, MLLT3, MMP14, MOB1A, MOB1B, MOS, MPHOSPH8, MRGBP, MRPS18B, MSH2, MSH4, MSH6, MST1, MST1R, MSTN, MSX2, MT-CO2, MTA1, MTA2, MTA3, MTM1, MTMR6, MTMR7, MTNR1A, MTNR1B, MTOR, MXD1, MYBPC2, MYC, MYCN, MYD88, MYH9, MYL12B, MYO18A, MYO19, MYOM2, MYRIP, NAA50, NABP1, NABP2, NAP1L2, NAPA, NAPB, NCBP1, NCBP2, NCF2, NCF4, NCK1, NCKAP1, NCOR2, NCR3, NCSTN, NDC80, NDP, NDUFA12, NDUFA2, NDUFA9, NDUFS2, NDUFS3, NDUFS4, NDUFS7, NDUFV1, NECTIN1, NECTIN2, NECTIN3, NEDD8, NEDD9, NEFL, NEGR1, NEK1, NEK11, NEK8, NEK9, NELFCD, NEUROG3, NFE2L2, NFKB1, NFKB2, NFKBIA, NFKBIB, NFKBIE, NFYA, NFYB, NGF, NGFR, NGLY1, NHEJ1, NHERF1, NKX3-1, NME1, NME2, NONO, NOP56, NOP58, NOTCH1, NPC1, NPM2, NR0B1, NR1H3, NSF, NSMCE1, NTNG1, NTNG2, NUBPL, NUDT21, NUFIP1, NUP133, NUP50, NUP58, NUP62, NXF1, NXT1, NXT2, OCRL, ODC1, ORAI3, ORC1, ORC2, ORC3, ORC4, ORC5, OTUB1, OVOL2, OXSR1, P4HB, PACSIN1, PACSIN2, PAFAH1B1, PAFAH1B2, PAK6, PAN2, PARD6B, PATJ, PAX3, PAX6, PBRM1, PBX2, PBX4, PCBP1, PCCA, PCGF1, PCGF2, PCGF3, PCGF5, PCGF6, PCNA, PDCD1, PDCD4, PDCD6, PDGFB, PDGFRB, PDHB, PDIA3, PDK1, PDPK1, PEA15, PELO, PEX3, PEX6, PFKFB3, PFKFB4, PFKM, PFN1, PGBD1, PGGT1B, PHLPP1, PI4KB, PIDD1, PIK3C3, PIK3CA, PIK3CD, PIK3R1, PIK3R2, PIK3R3, PITX1, PKD2, PKMYT1, PKNOX1, PKNOX2, PLAGL2, PLAU, PLCG1, PLCG2, PLK1, PLK4, PLXNB1, PLXNB2, PLXNC1, PMAIP1, PMS2, PNRC2, POC1A, POLD2, POLE2, POLE4, POLG, POLR1A, POLR2C, POLR2E, POLR2F, POLR2G, POLR2J, POLR2J3, POT1, POU6F2, PPARG, PPIH, PPME1, PPP1CA, PPP1CB, PPP1CC, PPP1R10, PPP1R12A, PPP1R13B, PPP1R13L, PPP1R16A, PPP1R2, PPP1R2B, PPP2CA, PPP2CB, PPP2R1A, PPP2R1B, PPP2R2A, PPP2R2B, PPP2R2C, PPP2R2D, PPP2R5A, PPP2R5B, PPP2R5D, PPP3CA, PPP4C, PPP5C, PPP6C, PRDM14, PRDX2, PRDX4, PRIM2, PRIMPOL, PRKAA1, PRKAA2, PRKAB1, PRKAB2, PRKACA, PRKACB, PRKAG1, PRKAG2, PRKAR1A, PRKAR1B, PRKCE, PRKCQ, PRKCZ, PRKDC, PRKRA, PRKX, PRMT8, PRPF19, PRPF31, PRPF4, PRPF6, PRPF8, PRPH, PRPS1, PRPS2, PRPSAP1, PSD, PSMA1, PSMA2, PSMA4, PSMA6, PSMA7, PSMB1, PSMB3, PSMB4, PSMB5, PSMB7, PSMB9, PSMC1, PSMC4, PSMC5, PSMC6, PSMD10, PSMD13, PSMD14, PSMD4, PSMD6, PSMD7, PSMD9, PSME1, PTK2, PTK2B, PTP4A1, PTP4A2, PTPN1, PTPRJ, PTPRN, PTPRZ1, PVR, PYCARD, PYGB, PYGM, PYM1, RAB10, RAB11A, RAB11FIP2, RAB12, RAB14, RAB1A, RAB1B, RAB22A, RAB25, RAB27A, RAB35, RAB3A, RAB3IL1, RAB4A, RAB5A, RAB5B, RAB5C, RAB6A, RAB8A, RAB9A, RABEP1, RABGGTB, RABIF, RAC1, RAC2, RAD1, RAD23A, RAD23B, RAD51, RAD51C, RAD51D, RAE1, RAET1E, RAET1G, RAF1, RALA, RALB, RALGDS, RAMP2, RAN, RANBP9, RANGAP1, RAP1B, RAP1GAP, RAP2B, RARA, RARG, RASD1, RASSF3, RASSF5, RB1, RBBP4, RBBP7, RBFOX1, RBM3, RBM8A, RBMX, RBMY1E, RBMY1J, RBPJ, RBX1, RCC1, RCOR1, RCOR2, REL, RELA, RELB, REN, RFC1, RFC2, RFC4, RGL1, RGS14, RGS17, RHOA, RHOJ, RHOXF2, RIGI, RILP, RING1, RIPK3, RMI1, RNASEH2B, RND1, RNF11, RNF111, RNF14, RNF167, RNF19B, RNF2, RNF25, RNF31, RNH1, RNMT, ROCK1, ROS1, RPA1, RPA3, RPGR, RPGRIP1, RPGRIP1L, RPLP1, RPRD1B, RPS27A, RPS6KA3, RRAGA, RRAGB, RRAGC, RRAGD, RUNX1, RUVBL2, RXRA, RXRB, RYBP, S100A1, S100A10, S100A14, S100A2, S100A3, S100A4, S100A6, S100A7A, S100A8, S100B, S100P, S100Z, SAE1, SAT1, SCAND1, SCMH1, SCN5A, SCNN1A, SDHA, SEC23A, SEC24C, SEC24D, SEH1L, SEMA3E, SEMA4A, SENP1, SENP2, SEPTIN1, SEPTIN10, SEPTIN11, SEPTIN12, SEPTIN3, SEPTIN5, SEPTIN6, SEPTIN7, SEPTIN8, SEPTIN9, SERGEF, SERPINC1, SETD1A, SF1, SF3A1, SF3B4, SFMBT2, SFN, SFRP1, SGO1, SGTA, SH2D1A, SH3GL1, SH3GL2, SH3GL3, SH3GLB1, SH3KBP1, SHARPIN, SIN3A, SIRPG, SIX1, SKA2, SKA3, SKIC8, SKIL, SKP1, SKP2, SLBP, SLC15A3, SLIT2, SMAD1, SMAD2, SMAD3, SMAD4, SMAD6, SMARCB1, SMC2, SMC3, SMN2, SMU1, SNAP23, SNAP25, SNAP29, SNF8, SNRNP40, SNRNP70, SNRPA, SNRPA1, SNRPB, SNRPD2, SNRPE, SNRPF, SNW1, SNX1, SNX2, SNX33, SOCS1, SOCS3, SOX10, SPAG9, SPATA13, SPC24, SPSB1, SPSB2, SPSB4, SPTA1, SPTAN1, SPTLC3, SRC, SRP14, SRPK1, SRPK2, SRXN1, SSRP1, SSTR2, STAG1, STAG2, STAM, STAT2, STAT3, STIM2, STK11, STK24, STK25, STK26, STK3, STK38, STK38L, STK39, STK4, STK40, STOML1, STRADB, STRN, STRN3, STRN4, STUB1, STX11, STX12, STX17, STX19, STX1A, STX1B, STX4, STX8, SULT1A1, SULT1B1, SULT1C3, SULT2B1, SUMO1, SUMO2, SUMO3, SUPT4H1, SUPT5H, SUV39H1, SYK, SYNE1, SYNE2, SYTL4, TAB1, TAF1, TAF10, TAF13, TAF9, TAP2, TARS1, TARS3, TAX1BP1, TBC1D17, TBC1D5, TBK1, TBP, TBPL1, TBX19, TBX22, TBX6, TCEA1, TCF12, TCF3, TCF4, TCF7L2, TCP1, TEAD2, TEAD3, TEAD4, TECPR1, TEK, TEN1, TERF2, TERF2IP, TES, TFRC, TGFA, TGFB1, TGFB3, TGFBR1, TIGIT, TIMM9, TIMP1, TJP2, TLN1, TLR3, TLR4, TLX1, TMED7, TNFRSF11A, TNFRSF11B, TNFRSF13B, TNFRSF14, TNFRSF1A, TNFRSF1B, TNFSF10, TNFSF14, TNFSF4, TNKS, TNKS2, TNNC1, TNNI1, TNNI3, TNNT1, TNPO1, TOB2, TOM1L1, TP53, TP53RK, TP63, TP73, TPM4, TPX2, TRAF1, TRAF2, TRAF5, TRAF6, TRAPPC1, TRAPPC3, TRAPPC5, TRAPPC6B, TRIM11, TRIM17, TRIM2, TRIM24, TRIM27, TRIM28, TRIM33, TRIM39, TRIM41, TRIM62, TRMT112, TTC7B, TTN, TUBA1A, TUBB3, TUBG1, TWIST2, TXK, TXNDC5, TXNIP, TXNL4A, TYK2, U2AF1, U2AF2, UBA2, UBA3, UBA5, UBB, UBC, UBE2D1, UBE2D2, UBE2D3, UBE2D4, UBE2E1, UBE2E2, UBE2E3, UBE2I, UBE2K, UBE2L6, UBE2M, UBE2N, UBE2W, UBE3A, UBL4A, UBQLN2, UBXN2B, UBXN6, UBXN7, UCHL5, ULBP3, ULK1, ULK2, UNC119, UPF1, UPF2, UPF3A, UPF3B, UQCRC1, USF2, USH1C, USP1, USP11, USP12, USP14, USP17L30, USP37, USP46, USP7, VAMP1, VAMP2, VAMP3, VAMP4, VAMP5, VAMP8, VAPA, VAV1, VCP, VEGFA, VEZF1, VGLL4, VHL, VIM, VPS25, VPS26A, VPS26B, VPS33A, VPS35, VPS4B, VTA1, WAS, WASF1, WASL, WDR20, WDR48, WDR77, WDR82, WDR83, WNK1, WNK4, WNT3A, WRN, WWP2, XIAP, XPO1, XPO7, XPOT, XRCC1, XRCC3, XRCC4, XRCC5, XRCC6, YAF2, YAP1, YBX1, YWHAB, YWHAE, YWHAH, YWHAQ, YWHAZ, ZAP70, ZBTB12, ZBTB17, ZBTB2, ZBTB24, ZBTB25, ZBTB34, ZBTB38, ZBTB42, ZBTB43, ZBTB48, ZBTB49, ZBTB6, ZBTB7B, ZBTB8A, ZFP41, ZHX1, ZKSCAN4, ZKSCAN7, ZNF121, ZNF124, ZNF138, ZNF16, ZNF165, ZNF17, ZNF175, ZNF23, ZNF232, ZNF24, ZNF260, ZNF263, ZNF264, ZNF3, ZNF317, ZNF329, ZNF35, ZNF394, ZNF408, ZNF410, ZNF417, ZNF449, ZNF48, ZNF496, ZNF497, ZNF526, ZNF572, ZNF575, ZNF578, ZNF581, ZNF587, ZNF648, ZNF696, ZNF76, ZNF768, ZNF774, ZNF79, ZNF792, ZNF837, ZNRF3, ZSCAN12, ZSCAN16, ZSCAN18, ZSCAN21, ZSCAN22, ZSCAN23, ZXDA

Column: 41467_2019_11180_MOESM5_ESM.xlsx-B_IntAct-SI-Gene_symbol_2
Caption: proteins with their binding interfaces resolved at the residue level (Supplementary Data 1a and **2a**)  Supplementary Data 2
Genes (1795): AANAT, ABCA12, ABCD3, ABCG8, ABI1, ABI3, ABL1, ABL2, ABRAXAS1, ABTB1, ACBD3, ACD, ACTB, ACTC1, ACTG1, ACTN1, ACTN2, ACTN3, ACTN4, ACTR1A, ACTR1B, ACTR2, ACTR3, ACTR5, ACTR6, ACVR2B, ACY3, ADGRL3, ADORA1, ADORA2A, ADRA1B, ADRB1, ADRM1, AFF1, AFF3, AFF4, AGO1, AGO3, AGT, AHR, AIMP2, AKR7A3, AKT1, ALDH1A1, ALKBH8, ALOXE3, ANAPC1, ANAPC10, ANAPC11, ANAPC13, ANAPC2, ANAPC4, ANAPC5, ANAPC7, ANGPT2, ANKHD1, ANKRD2, ANKRD28, ANKS3, ANXA2, AP1M1, AP1M2, AP1S1, AP1S3, AP2A2, AP2M1, AP4M1, AP4S1, APAF1, APBB1, APC, APLP1, APOH, APP, APPL2, ARAF, ARCN1, ARF1, ARF6, ARFGEF1, ARFIP1, ARFIP2, ARHGAP1, ARHGDIA, ARHGDIB, ARHGEF1, ARHGEF7, ARIH2, ARL2, ARL2BP, ARPC1A, ARPC1B, ARPC2, ARPC3, ARPC4, ARPC5, ARPC5L, ARR3, ARRB1, ASF1A, ASF1B, ASH2L, ATF4, ATF7, ATG101, ATG16L1, ATG16L2, ATG4A, ATG4B, ATG5, ATG7, ATL2, ATP5F1A, ATP5PD, ATP5PF, ATP6V1G1, ATP7B, ATRX, AURKA, AURKB, AXIN2, AXL, AZI2, B2M, BACH2, BAD, BAG4, BAG6, BAK1, BAX, BBS1, BCAR3, BCAS2, BCKDHA, BCL2, BCL2L1, BCL2L11, BCL2L2, BCL6, BCL9, BCOR, BCORL1, BECN1, BID, BIN1, BIRC2, BIRC3, BIRC5, BLM, BMAL1, BMAL2, BMI1, BMP2, BMP4, BMPR1A, BMPR1B, BNIP3L, BOLA1, BOLL, BRCA1, BRCA2, BRF1, BRK1, BTBD1, BTBD2, BTG2, BTK, BTRC, BUB1B, C1QB, C1QC, C1QTNF9B, C1S, C3, CAB39, CABIN1, CACNA1C, CACNA1I, CACNB3, CALCOCO1, CALCRL, CALM3, CALML3, CAMK2B, CAMK2D, CAND1, CAPN2, CAPNS1, CARD18, CASC3, CASP3, CASP6, CASP8, CASP9, CATSPER2, CAVIN2, CAVIN3, CBFB, CBX1, CBX3, CBX8, CCL3, CCNA1, CCNA2, CCNB1, CCNB2, CCNC, CCND1, CCND2, CCND3, CCNE2, CCNT1, CCNT2, CCR5, CCT2, CCT5, CD1A, CD1B, CD200, CD244, CD274, CD2BP2, CD47, CD8A, CDC16, CDC20, CDC23, CDC25C, CDC26, CDC27, CDC37, CDC37L1, CDC40, CDC42, CDC42BPA, CDC45, CDC5L, CDC6, CDCA2, CDCA8, CDH2, CDK1, CDK11B, CDK12, CDK13, CDK2, CDK3, CDK4, CDK5, CDK5R1, CDK6, CDK7, CDK9, CDKN1A, CDKN1B, CDKN2B, CDKN2D, CEACAM6, CEBPA, CEBPB, CEBPD, CEBPG, CENPC, CENPX, CEP152, CEP170B, CFAP36, CFH, CFL1, CFLAR, CHD3, CHD7, CHEK2, CHM, CHML, CHMP2A, CHMP3, CHMP4A, CHMP4B, CHMP5, CHMP6, CHRNA5, CIC, CITED2, CKS1B, CKS2, CLEC1A, CLGN, CLIP1, CLK3, CLTC, CNNM1, CNNM2, CNNM3, CNNM4, CNOT1, CNOT3, CNOT6, CNOT6L, CNOT7, CNOT8, CNTN1, COL4A2, COPG1, COPS2, COPS3, COPS4, COPS6, COPS7A, COPS7B, COPS8, COX4I1, COX5A, COX6B1, COX6C, CPAP, CPSF2, CPSF6, CPSF7, CRADD, CREB1, CREB5, CREBBP, CRP, CRX, CRYAB, CRYBA1, CRYBB2, CRYBB3, CSE1L, CSF1R, CSF2RB, CSNK1A1, CSNK1D, CSNK2A1, CSNK2A2, CTBP1, CTLA4, CTNNB1, CTNNBIP1, CTPS1, CUL1, CUL2, CUL3, CUL4A, CUL4B, CUL5, CWC22, CXCR4, CYCS, CYFIP1, CYSLTR2, CYTH2, DAAM1, DAXX, DBF4, DCAF1, DCLRE1B, DCP1A, DCP1B, DCTN1, DCUN1D1, DDB1, DDX17, DDX39A, DDX39B, DDX6, DES, DFFA, DHX16, DIABLO, DIAPH1, DICER1, DIRAS2, DIS3L, DLAT, DMC1, DMWD, DNAJA2, DNMT1, DOCK1, DOCK2, DPH3, DPYSL2, DPYSL5, DRAP1, DRC9, DRD2, DSN1, DSTN, DUSP16, DVL1, DVL2, DVL3, DYNC1I2, DYNLL1, DYNLL2, DYNLT3, DYRK4, E2F1, E2F2, E2F3, EEA1, EED, EEF1G, EFEMP2, EFNA2, EFNA5, EFNB2, EFTUD2, EGFR, EHMT1, EIF1AX, EIF2AK2, EIF2B2, EIF2S1, EIF2S2, EIF2S3, EIF3C, EIF3E, EIF3F, EIF3H, EIF3I, EIF3K, EIF3L, EIF3M, EIF4A1, EIF4A2, EIF4A3, EIF4E, EIF4EBP2, EIF4ENIF1, EIF4G1, EIF4G2, ELF2, ELMO1, ELOB, ELOC, EMD, EMSY, ENAH, EP300, EPAS1, EPHA2, EPO, ERBB2, ERBB4, ERCC2, ERCC3, ERCC4, ERI1, ERRFI1, ESR2, ESRRG, ESYT1, ESYT2, ESYT3, EXOC8, EXOSC1, EXOSC10, EXOSC2, EXOSC3, EXOSC4, EXOSC5, EXOSC6, EXOSC7, EXOSC8, EXOSC9, EYA1, EZH1, EZH2, EZR, F2, F3, FAAP24, FADD, FAM20A, FANCM, FARSA, FBL, FBN2, FBP2, FBXL20, FBXO17, FBXO2, FBXO27, FBXO44, FBXO6, FBXW11, FBXW4, FBXW7, FBXW8, FBXW9, FEN1, FERD3L, FGB, FGF1, FGF2, FGF23, FGFR1, FGFR2, FGFR3, FGG, FHL1, FKBP1A, FKBP8, FLNA, FLNB, FLT1, FLT4, FN1, FNTA, FNTB, FOS, FOSB, FOSL1, FOSL2, FOXC1, FOXK2, FOXO3, FOXO4, FOXP2, FOXP3, FOXP4, FRAT1, FSHB, FYN, FZD4, FZD6, FZD8, FZR1, GABARAP, GABARAPL1, GABARAPL2, GABBR2, GABPB1, GABPB2, GAK, GAR1, GCG, GCK, GDI1, GDI2, GEM, GEMIN2, GEMIN6, GET4, GFAP, GFRA3, GGA1, GHR, GIMAP2, GINS2, GINS3, GINS4, GIP, GIT1, GLRX3, GMIP, GMNN, GNAI1, GNAI2, GNAI3, GNB1, GNB2, GNB4, GNG2, GPN1, GPS1, GRAP2, GRB10, GRB2, GSPT1, GSTA4, GSTM2, GSTM3, GSTM4, GTF2A1, GTF2A2, GTF2E1, GTF2F2, GTF2H1, GTF2H2, GTF2H2C_2, GTF2H4, GUCY1B1, H2AB3, H2BC11, H3-3B, H3-4, H3C12, H3C13, H4C16, HBA2, HBB, HBD, HBG1, HBG2, HBM, HBQ1, HBS1L, HBZ, HDAC1, HDAC2, HDAC3, HEBP2, HELLS, HERC2, HEXA, HEXIM1, HFE, HGS, HIF1A, HIF1AN, HIRA, HJURP, HJV, HLA-DMA, HLA-DOA, HLA-DOB, HLA-DQB1, HLA-DRA, HLA-E, HLA-F, HNRNPF, HNRNPM, HOMER3, HOOK1, HOXA1, HOXA5, HOXB5, HOXB9, HOXD3, HOXD4, HRAS, HSF2, HSP90AA1, HSP90AB1, HSPA1B, HSPA1L, HSPA2, HSPA4, HSPA4L, HSPA8, HSPB1, HSPB2, HSPB6, HSPB8, HSPBP1, HSPH1, HTR3B, HTR3C, HTR3D, HUS1, HYCC1, HYCC2, ICAM1, IDH3G, IFIT1B, IFIT2, IFIT3, IFNG, IFT25, IFT52, IGBP1, IGF1, IGF1R, IGF2BP3, IGF2R, IK, IKBKB, IKBKE, IKBKG, IKZF1, IL10RA, IL12A, IL12B, IL13, IL13RA2, IL15RA, IL18R1, IL1B, IL1R1, IL1R2, IL20RB, IL22, IL2RA, IL2RB, IL33, IL4, IL4R, IL5, IL5RA, IL6R, IL6ST, IL7, ILF3, IMPA1, INCENP, INIP, INPP5B, INSC, INSR, INTS3, IPO13, IQGAP1, IQGAP2, IQGAP3, IQSEC1, IRAK1, IRAK2, IRAK3, IRAK4, IRF8, ITGA2, ITGA2B, ITGA4, ITGA5, ITGB1, ITGB2, ITGB3, ITGB4, ITGB5, ITGB6, ITGB7, JAG1, JAK1, JAK2, JAM3, JUN, JUNB, JUND, JUP, KANK2, KATNA1, KATNAL1, KBTBD6, KCNA1, KCND3, KCNIP1, KCNIP2, KCNJ10, KCTD1, KCTD10, KDM1A, KDM2A, KDM2B, KDR, KEAP1, KHDRBS1, KHDRBS2, KIF13B, KIF14, KIF2A, KIF3B, KIF4A, KIT, KITLG, KLC4, KLF15, KLHL12, KLHL2, KLHL20, KLHL24, KLRC1, KLRG1, KLRK1, KMT2A, KMT2C, KNL1, KPNA2, KPNA3, KPNA4, KPNA6, KPNB1, KRIT1, KRT1, KRT13, KRT15, KRT18, KRT19, KRT2, KRT20, KRT24, KRT26, KRT27, KRT3, KRT31, KRT33B, KRT34, KRT38, KRT39, KRT4, KRT40, KRT5, KRT6A, KRT6B, KRT6C, KRT71, KRT72, KRT74, KRT75, KRT76, KRT77, KRT78, KRT79, KRT8, KRT80, KRT81, KRT82, KRT83, KRT85, KRT86, KSR1, LAMTOR1, LAMTOR2, LAMTOR3, LAMTOR5, LATS1, LDB1, LEF1, LGR4, LHX6, LHX8, LIG3, LIG4, LILRB1, LILRB2, LIMS1, LIN28B, LMAN1, LMNA, LMNB1, LMNB2, LMO1, LMO4, LRCH1, LRCH2, LRP6, LRRC4, LRRC4C, LRRC8B, LRRC8C, LRRC8D, LRRC8E, LRRK1, LRRK2, LSAMP, LSM2, LSM3, LSM4, LSM5, LSM6, LSM7, LSM8, LTBR, LY86, LYN, MAD1L1, MAD2L1, MAFB, MAGOH, MAGOHB, MAML1, MAP1LC3A, MAP1LC3B2, MAP1LC3C, MAP2K1, MAP2K2, MAP2K3, MAP2K6, MAP3K1, MAP3K14, MAP3K3, MAP3K4, MAP3K5, MAP4K2, MAPK1, MAPK11, MAPK14, MAPK6, MAPK7, MAPK8, MAPKAPK2, MAPKAPK3, MAPRE1, MAPRE2, MAPRE3, MAT1A, MAT2B, MAVS, MAX, MCM2, MCM3, MCM4, MCM5, MCM6, MCM7, MDM4, MEF2C, MEF2D, MEIS1, MEN1, MEOX1, MEOX2, MET, METTL14, MICA, MICAL1, MICAL3, MICALL1, MICALL2, MKI67, MKNK1, MLH1, MLLT1, MLPH, MLST8, MMP9, MOB1A, MOB1B, MOB2, MORF4L1, MORF4L2, MRPS27, MSH2, MSH3, MSH5, MSN, MST1R, MSX2, MT-CO1, MTA1, MTMR12, MTMR9, MTNR1A, MTOR, MUS81, MXD4, MXI1, MYBPC1, MYBPC2, MYBPH, MYCN, MYH11, MYH9, MYL12A, MYL6, MYL6B, MYO10, MYO19, MYO1B, MYO1E, MYO5B, MYO5C, MYO6, MYO9A, MYOM1, MYRIP, NAA10, NAE1, NAP1L1, NAPA, NAPB, NCBP1, NCF1, NCF2, NCK1, NCK2, NCKAP1, NCOA1, NCOA3, NCOR1, NCOR2, NCR3LG1, NCSTN, NDUFA5, NDUFA6, NDUFA9, NDUFS1, NDUFS2, NDUFS4, NDUFS6, NDUFS7, NDUFV2, NECTIN1, NECTIN2, NECTIN3, NECTIN4, NEDD8, NEFM, NEK2, NEK5, NEK7, NEK9, NELFA, NEO1, NEUROG1, NFATC1, NFKB1, NFKB2, NFKBIA, NFKBIB, NFKBIE, NFRKB, NFYB, NFYC, NGF, NGLY1, NIFK, NME1, NME3, NME4, NOG, NOP10, NOP56, NOTCH1, NOTCH2, NOVA1, NPC2, NPLOC4, NPM1, NPM3, NR5A1, NRAS, NRP1, NSFL1C, NSL1, NSMCE3, NTM, NTN1, NTNG2, NTRK1, NUBP2, NUF2, NUMA1, NUP107, NUP153, NUP50, NUP54, NUP62, NUP98, NUTF2, NXF3, NXT1, OAZ3, OBSCN, OBSL1, OCRL, OPTN, ORAI1, ORC2, ORC3, ORC4, ORC5, OSBP, OSGEP, OTUB1, OXSR1, P4HB, PACSIN1, PACSIN3, PAFAH1B1, PAFAH1B2, PAFAH1B3, PALS1, PAM16, PAN3, PARD3, PARD6A, PARD6B, PARD6G, PARVA, PARVB, PARVG, PBK, PBX1, PBX2, PBX4, PCBD1, PCBD2, PCBP2, PCBP4, PCCB, PCGF1, PCGF3, PCOLCE, PCSK9, PDCD10, PDCD4, PDE6D, PDGFA, PDGFRA, PDGFRB, PDHA1, PDHX, PDIA3, PDK2, PDK3, PEF1, PEX1, PEX19, PFKFB1, PFKL, PGBD1, PGF, PHC2, PIAS2, PIAS4, PIK3C3, PIK3CA, PIK3CB, PIK3CD, PIK3R1, PIK3R4, PITX1, PKD1, PKIA, PKMYT1, PLAUR, PLCG1, PLEC, PLEKHG4, PLXNB1, PLXNB3, PLXND1, PMF1, POC1B, POLD3, POLE, POLE3, POLG2, POLR1A, POLR1B, POLR1C, POLR2A, POLR2B, POLR2C, POLR2E, POLR2H, POLR2J, POU3F2, PPIL1, PPP1CA, PPP1CB, PPP1CC, PPP1R10, PPP1R12A, PPP1R12B, PPP1R12C, PPP1R13B, PPP1R15B, PPP1R16B, PPP1R2, PPP1R2B, PPP1R2C, PPP1R8, PPP1R9A, PPP1R9B, PPP2CA, PPP2CB, PPP2R1A, PPP2R1B, PPP2R2A, PPP2R2D, PPP2R3A, PPP2R3B, PPP2R5A, PPP2R5B, PPP2R5C, PPP2R5D, PPP2R5E, PPP3R1, PPP4C, PRDM5, PRDX1, PRDX3, PRDX4, PRIM1, PRKAA1, PRKAA2, PRKAB1, PRKAB2, PRKACA, PRKACB, PRKAG1, PRKAG3, PRKAR1A, PRKAR1B, PRKAR2A, PRKAR2B, PRKCI, PRKCZ, PRKDC, PRMT1, PRMT5, PROP1, PRPF19, PRPF3, PRPF31, PRPF4, PRPF6, PRPF8, PRPH, PRPS2, PRPSAP1, PRPSAP2, PRTFDC1, PSEN1, PSENEN, PSIP1, PSMA2, PSMA3, PSMA4, PSMA5, PSMA6, PSMA7, PSMB1, PSMB10, PSMB2, PSMB3, PSMB4, PSMB5, PSMB6, PSMB7, PSMC1, PSMC2, PSMC3, PSMC4, PSMC5, PSMC6, PSMD1, PSMD10, PSMD11, PSMD12, PSMD14, PSMD2, PSMD3, PSMD4, PSMD7, PSMD8, PSMD9, PSME2, PSPC1, PTK2B, PTP4A1, PTPN1, PTPRB, PTPRS, PTPRT, PUF60, PYDC1, PYGL, PYGM, PYGO1, PYGO2, PYM1, RAB10, RAB11A, RAB11FIP1, RAB11FIP2, RAB11FIP5, RAB12, RAB18, RAB19, RAB1A, RAB1B, RAB27A, RAB27B, RAB39A, RAB3A, RAB3B, RAB3C, RAB3IP, RAB4A, RAB4B, RAB5A, RAB5C, RAB6A, RAB7A, RAB8A, RAB8B, RABEP1, RABGGTA, RAC1, RAC2, RAD21, RAD23A, RAD23B, RAD51, RAD51B, RAD51C, RAD51D, RAD9A, RAET1L, RAF1, RAI14, RALB, RALBP1, RALGDS, RAMAC, RAMP1, RAN, RANBP1, RANBP10, RANBP2, RANGAP1, RAP1A, RAP1B, RARA, RARG, RARS1, RASAL3, RASSF1, RASSF5, RBAK, RBBP4, RBBP7, RBCK1, RBFOX2, RBM3, RBM39, RBM8A, RBMX, RBMY1A1, RBMY1E, RBMY1J, RBSN, RBX1, RCOR3, RDX, RELA, RELB, RERE, RET, REV1, REV3L, RFC1, RFC2, RFC3, RFC4, RFC5, RGMB, RGS17, RHOA, RHOJ, RHOXF2, RING1, RIPK1, RIPK3, RNASE1, RNASEH2A, RNF11, RNF111, RNF126, RNF13, RNF14, RNF144B, RNF167, RNF2, RNF25, RNF31, RNF4, RNF7, RNH1, ROBO1, RP2, RPA1, RPA2, RPA3, RPGR, RPL11, RPLP2, RPRD1A, RPS14, RPS6KA2, RPS6KB1, RPTOR, RRAGA, RRAGB, RRAGC, RRAGD, RRAS2, RSPO1, RUFY1, RUFY2, RUNX1, RUVBL1, RWDD3, RXRA, RXRB, RXRG, RYBP, S100A1, S100A10, S100A11, S100A13, S100A16, S100A2, S100A3, S100A4, S100A7, S100A9, S100B, S100P, S100Z, SAE1, SAG, SAMHD1, SAP30, SAT2, SCAND1, SCMH1, SCML2, SCNN1B, SCNN1G, SCRIB, SDHB, SEC13, SEC23A, SEC23B, SEMA7A, SENP1, SENP2, SEPTIN1, SEPTIN11, SEPTIN12, SEPTIN3, SEPTIN4, SEPTIN5, SEPTIN6, SEPTIN7, SF1, SF3A3, SFMBT1, SGO1, SGTB, SH2B1, SH2B3, SH2D1B, SH3GL1, SH3GL2, SH3GL3, SH3GLB2, SH3KBP1, SHH, SHOC2, SIX1, SKA1, SKA3, SKI, SKIC2, SKIL, SKP1, SLC15A4, SMAD1, SMAD2, SMAD3, SMAD4, SMAD9, SMARCA4, SMARCA5, SMARCC1, SMC1A, SMC4, SMURF2, SNAP23, SNAP29, SNRNP200, SNRNP70, SNRPA1, SNRPB2, SNRPD1, SNRPD2, SNRPD3, SNRPE, SNRPF, SNRPG, SNU13, SNUPN, SNX1, SNX2, SNX9, SOCS1, SOCS2, SOS1, SOX10, SP1, SP4, SPAG9, SPC25, SPOP, SPTAN1, SPTB, SPTBN1, SPTLC1, SRC, SRP9, SRPK1, SRPK2, SRPK3, SSTR3, STAT1, STIM1, STIP1, STK11, STK25, STK26, STK3, STK38L, STK4, STN1, STOM, STON2, STRADA, STRADB, STRN, STRN3, STRN4, STUB1, STX11, STX17, STX19, STX1A, STX1B, STX3, STX4, STX6, STX7, STXBP1, SULT1B1, SULT2A1, SULT2B1, SUMO1, SUMO2, SUN2, SUPT16H, SUPT5H, SUZ12, SYK, SYTL4, TAF11, TAF6, TAF7, TAF8, TAL1, TAL2, TAP1, TARBP2, TARS2, TARS3, TBC1D15, TBP, TBX15, TBX6, TCAP, TCF12, TCF4, TCP1, TEAD1, TEAD3, TEC, TERF1, TERF2, TF, TFDP1, TFDP2, TGFB1, TGFBR1, TGFBR2, TIGIT, TIMM10, TIMP2, TLR4, TLR6, TLX1, TLX3, TMED2, TNF, TNFAIP1, TNFRSF10A, TNFRSF10B, TNFRSF11B, TNFRSF4, TNFRSF6B, TNFSF11, TNFSF13B, TNFSF14, TNK2, TNKS2, TNNC1, TNNC2, TNNI3, TNNT2, TNPO1, TOB1, TOM1, TOP3A, TP53, TP53BP1, TP53BP2, TP63, TPM1, TPM2, TPM3, TPM4, TRA2B, TRADD, TRAF1, TRAF2, TRAF3, TRAF5, TRAF6, TRAPPC3, TRAPPC6A, TRIB1, TRIL, TRIM17, TRIM21, TRIM24, TRIM27, TRIM28, TRIM3, TRIM31, TRIM33, TRIM39, TRIM50, TRIM8, TTN, TUBA1B, TUBA1C, TUBAL3, TUBB1, TUBB2A, TUBB3, TUBB4B, TUBGCP2, TUBGCP3, TWIST1, TWIST2, TXN, U2AF2, UACA, UBA1, UBA2, UBA3, UBA52, UBB, UBC, UBE2D1, UBE2D2, UBE2D3, UBE2D4, UBE2E1, UBE2E2, UBE2E3, UBE2G2, UBE2I, UBE2K, UBE2L3, UBE2L6, UBE2N, UBE2T, UBE2V1, UBE2V2, UBE2W, UBL4A, UBQLN1, UBXN2A, UFM1, ULBP1, ULBP2, UNC119, UNC119B, UPF2, UPF3B, UQCR10, UQCRB, UQCRC2, UQCRFS1, UQCRQ, USF1, USH1G, USP17L2, USP18, USP47, USP7, VAMP2, VAMP3, VAMP4, VAMP5, VAMP8, VAPB, VAV2, VAV3, VCP, VDR, VEGFC, VEZF1, VGLL4, VHL, VIM, VLDLR, VPS16, VPS25, VPS26A, VPS29, VPS35, VPS36, VTI1A, VTI1B, VWF, WASF1, WASF2, WASL, WDR12, WDR20, WDR4, WDR48, WDR5, WNT3, WWP2, WWTR1, XAB2, XIAP, XRCC4, XRCC6, YAF2, YAP1, YBX3, YWHAB, YWHAE, YWHAG, YWHAH, YWHAQ, YWHAZ, ZAP70, ZBTB1, ZBTB16, ZBTB18, ZBTB24, ZBTB25, ZBTB26, ZBTB47, ZBTB48, ZBTB49, ZBTB5, ZBTB6, ZBTB7B, ZBTB8A, ZBTB9, ZFYVE9, ZHX2, ZIM2, ZKSCAN3, ZKSCAN4, ZKSCAN7, ZNF101, ZNF124, ZNF202, ZNF212, ZNF213, ZNF24, ZNF263, ZNF264, ZNF286A, ZNF397, ZNF408, ZNF417, ZNF451, ZNF473, ZNF485, ZNF496, ZNF497, ZNF524, ZNF526, ZNF564, ZNF57, ZNF581, ZNF587, ZNF639, ZNF648, ZNF660, ZNF71, ZNF76, ZNF764, ZNF792, ZNF837, ZNHIT3, ZSCAN12, ZSCAN21, ZSCAN22, ZSCAN32, ZSCAN9, ZXDC
